Source: Rummagene, which extracts columns of genes from supplementary tables. Genes are given as human symbols even where the study used another organism, and not in the table's order.

Genes (14): P2RX1, P2RX2, P2RX3, P2RX4, P2RX5, P2RX6, P2RX7, P2RY1, P2RY12, P2RY13, P2RY14, P2RY2, P2RY4, P2RY6
Column: 11302_2011_Article_9233.nxml--Subtype
Caption: All immune and inflammatory cells express P**2**  Immune cell distribution of nucleotide receptor subtypesP2X1P2X2P2X3P2X4P2X5P2X6P2X7P2Y1P2Y2P2Y4P2Y6P2Y11P2Y12P2Y13P2Y14

Paper: PMC3146642
